Paper: PMC6668767
Gene lists read by software from the paper's tables and supplementary files (Rummagene). Names were converted to human gene symbols, whatever the organism studied; row order is not kept.

Column: GHFBB-12-239.nxml--Gene_Name
Caption: nodes. LogFC for the 7 nodes of the first phase is represented in the **table 2**  LogFC is represented for the 7 top central nodes based on degree value (the nodes of first phase in figure 4). The red highlighted DEGs are up-regulated and the rest are down-regulatedTXNNR3C1GRB2PRDX2PIK3C3AP2B1REPS1
Genes (20): AP2B1 HNRNPDL REPS1 PPIG GRB2 FBP1 PFKP TIA1 NMUR2 FUBP1 PPWD1 PRDX2 PIK3C3 NR3C1 TXN RBBP6 UBE2L3 MAP2 HACE1 PTAFR

Column: GHFBB-12-239.nxml--Unnamed_0
Genes (7): PIK3C3 AP2B1 REPS1 GRB2 PRDX2 TXN NR3C1
